Gene lists read by software from the paper's tables and supplementary files (Rummagene). Names were converted to human gene symbols, whatever the organism studied; row order is not kept.

Genes (14): CHGA GCG GHRL INS ISL1 NEUROD1 NKX2-2 NKX6-1 PCSK1 PCSK2 PDX1 PPY SLC18A1 SST
Column: mmc1.pdf-12-Target; mmc2.pdf-43-Target
Caption: generate pancreatic progenitors co-expressing the key transcription factors PDX1 and NKX6.1 (Figures 1A and **S1**)  Document S1. Figures S1–S4 and Tables S1 and S2

Genes (10): ABCC8 ARX GLIS3 GLP1R HHEX IAPP MAFA MAFB NFX1 PAX4
Column: mmc1.pdf-13-Target; mmc2.pdf-44-Target
Caption: generate pancreatic progenitors co-expressing the key transcription factors PDX1 and NKX6.1 (Figures 1A and **S1**)  Document S1. Figures S1–S4 and Tables S1 and S2

Paper: PMC10261893
